Paper: PMC6522545
Source: Rummagene, which extracts columns of genes from supplementary tables. Genes are given as human symbols even where the study used another organism, and not in the table's order.

Column: 41467_2019_10215_MOESM12_ESM.xlsx-Supplementary_Table_9-Unnamed_1
Caption: Meyers et al.28 recently conducted a large-scale screening for cancer vulnerability genes using the CRISPR-Cas**9**  Supplementary Data 9
Genes (237): ABCB1, ABCB5, ABCC2, ABCC8, ABL1, ACE, ACHE, ADORA3, ADRA1A, ADRA1B, ADRA1D, ADRA2A, ADRA2B, ADRA2C, ADRB1, ADRB2, ADRB3, AGT, AGTR1, ALB, ALOX12B, ALOX5, ALOXE3, AOX1, AR, ATP1A2, BCHE, BCR, CA1, CA12, CA14, CA2, CA4, CA5A, CA5B, CA6, CA7, CA9, CACNA1A, CACNA1B, CACNA1C, CACNA1D, CACNA1F, CACNA1G, CACNA1H, CACNA1I, CACNA1S, CALM1, CALML3, CALN1, CASR, CES1, CFTR, CHRM1, CHRM2, CHRM3, CHRM4, CHRM5, CHRNA10, CHRNA4, CHRNA7, COMT, CPT2, CXCL8, CYP11B2, CYP19A1, CYP1A1, CYP1A2, CYP1B1, CYP27B1, CYP2B6, CYP2C18, CYP2C19, CYP2C8, CYP2C9, CYP2D6, CYP2D7, CYP2E1, CYP3A4, CYP3A5, CYP3A7, CYP51A1, CYSLTR2, DBH, DCK, DHFR2, DRD1, DRD2, DRD3, DRD4, DRD5, EBP, EGFR, ENPP1, ESR1, ESR2, F9, FECH, FGFR1, FLT3, FMO1, FMO3, GAA, GABRA1, GABRA2, GABRA3, GABRA4, GABRA5, GABRA6, GABRB1, GABRB2, GABRB3, GABRD, GABRE, GABRG1, GABRG2, GABRG3, GABRP, GABRQ, GABRR1, GABRR2, GABRR3, GLRA1, GLRA2, GLRA3, GNRHR, GP9, GRIN1, GRIN2B, GSDME, GSTA1, HBA2, HBD, HCAR2, HMGCR, HPRT1, HRH1, HRH2, HRH3, HRH4, HTR1A, HTR1B, HTR1D, HTR1E, HTR1F, HTR2A, HTR2B, HTR2C, HTR3A, HTR3B, HTR3C, HTR3D, HTR3E, HTR4, HTR5A, HTR6, HTR7, IL6, INSR, ITGA2B, ITGB3, JAK2, KCNA5, KCND3, KCNE1, KCNE2, KCNH2, KCNJ2, KCNQ1, KCNQ2, KCNQ3, KCNQ4, LCK, LPL, LRP2, MAOA, MAOB, MAPK3, MMP9, MPO, MTHFR, NR3C1, NR3C2, OGFR, OPRD1, OPRK1, OPRL1, OPRM1, ORM1, ORM2, PAH, PDE5A, PGD, PGR, PLAT, POMC, PPARA, PPARG, PRL, PTAFR, PTGFR, PTGS1, PTGS2, RBP3, RHO, RXRA, RYR1, RYR2, SCN10A, SCN1A, SCN2A, SCN5A, SERPINE1, SHBG, SIGMAR1, SLC12A1, SLC12A3, SLC15A1, SLC6A2, SLC6A3, SLC6A4, TBC1D9, TBXA2R, TLR7, TNF, TOP2A, TOP2B, TPO, TSPO, TTR, TYMP, TYMS, TYR, UGT1A1, UGT1A4, UGT2B7, VDR

Column: 41467_2019_10215_MOESM5_ESM.xlsx-Supplementary_Table_2-Unnamed_1
Caption: synergistic drug combinations57 and acquired drug resistance1, the synergy score between two OCNs (e.g., \documentclass[1**2**)  Supplementary Data 2
Genes (154): ABL1, ABL2, AKAP9, AKT1, ALK, APC, ARID1A, ARID1B, ATM, AXIN1, BAP1, BCL6, BCL9, BRAF, BRCA1, BRCA2, CAMTA1, CBLB, CCND1, CCNE1, CDH11, CDK12, CDKN2A, CHD4, CIC, CLIP1, CLTC, CREBBP, CTNNB1, DCTN1, DDX3X, DDX5, DNMT3A, EBF1, EGFR, EP300, EPAS1, ERBB2, ERBB3, ERBB4, ERC1, ERG, FAT1, FAT4, FBXO11, FBXW7, FGFR1, FGFR2, FGFR4, FLT4, GATA1, GNAS, HOOK3, HOXA9, HSP90AA1, IKBKB, ITK, JAK1, JAK2, JAK3, KAT6A, KAT6B, KDR, KEAP1, KMT2A, KMT2C, KMT2D, KNL1, KRAS, LRP1B, LYL1, LZTR1, MALT1, MAML2, MAP2K4, MDM2, MECOM, MEN1, MET, MN1, MRTFA, MSH6, MTOR, MYB, MYC, MYH9, MYO5A, NACA, NF1, NFE2L2, NFKB2, NIN, NOTCH1, NOTCH2, NRAS, NSD2, NTRK1, NTRK3, NUP214, P2RY8, PAX7, PBRM1, PDGFRA, PDGFRB, PIK3CA, PML, PPFIBP1, PRDM16, PRKAR1A, PTCH1, PTEN, PTPN11, PTPRC, RAC1, RAF1, RALGDS, RANBP17, RANBP2, RARA, RB1, RBM10, RBM15, RET, RNF213, ROS1, SEPTIN6, SETD2, SLC34A2, SMAD2, SMAD4, SMARCA4, SPEN, SS18L1, STAG2, STK11, SYK, TERT, TFE3, THRAP3, TP53, TP63, TRAF7, TRIM33, TRIP11, TRRAP, TSC1, TSC2, TSHR, TTL, UBR5, ZCCHC8, ZFHX3, ZMYM2, ZNF521

Column: 41467_2019_10215_MOESM5_ESM.xlsx-Supplementary_Table_2-Unnamed_2
Caption: synergistic drug combinations57 and acquired drug resistance1, the synergy score between two OCNs (e.g., \documentclass[1**2**)  Supplementary Data 2
Genes (440): ABI1, ABL1, ABL2, ACKR3, ACSL3, ACSL6, ACVR1, AFDN, AFF1, AFF3, AFF4, AKAP9, AKT1, AKT2, ALDH2, ALK, AMER1, APC, AR, ARHGAP26, ARHGEF12, ARID1A, ARID1B, ARID2, ARNT, ASPSCR1, ASXL1, ATF1, ATIC, ATM, ATP1A1, ATP2B3, ATR, ATRX, AXIN1, B2M, BAP1, BCL11A, BCL11B, BCL3, BCL6, BCL9, BCOR, BCORL1, BCR, BIRC3, BRAF, BRCA1, BRCA2, BRD3, BRD4, BTK, CACNA1D, CAMTA1, CARD11, CASP8, CBFB, CBL, CBLB, CBLC, CCDC6, CCND2, CCND3, CCNE1, CD74, CD79B, CDC73, CDH1, CDH11, CDK12, CDK6, CDKN1B, CDKN2A, CDX2, CEP89, CHD4, CHIC2, CIC, CIITA, CLIP1, CLP1, CLTC, CLTCL1, CNOT3, CNTRL, COL1A1, COL2A1, CREB1, CREB3L1, CREB3L2, CREBBP, CRTC1, CRTC3, CSF3R, CTCF, CTNNB1, CUX1, DAXX, DCTN1, DDR2, DDX10, DDX3X, DDX5, DDX6, DICER1, DNAJB1, DNM2, DNMT3A, DROSHA, EBF1, ECT2L, EGFR, EIF3E, EIF4A2, ELF4, ELL, ELN, EML4, EP300, EPAS1, EPS15, ERBB2, ERBB3, ERBB4, ERC1, ERG, ESR1, ETNK1, ETV1, ETV4, ETV5, ETV6, EWSR1, EZH2, EZR, FAM131B, FAS, FAT1, FAT4, FBXO11, FBXW7, FCGR2B, FCRL4, FGFR1, FGFR2, FGFR3, FGFR4, FHIT, FIP1L1, FLI1, FLT3, FLT4, FNBP1, FOXA1, FOXO4, FOXP1, FUBP1, FUS, GAS7, GATA1, GATA3, GMPS, GNAS, GOLGA5, GOPC, GPHN, GRIN2A, H3-3A, H3C2, HEY1, HIF1A, HIP1, HLF, HNF1A, HNRNPA2B1, HOOK3, HOXA11, HOXA13, HOXC13, HOXD11, HOXD13, HRAS, HSP90AA1, HSP90AB1, IDH1, IKBKB, IKZF1, IL21R, IL6ST, IL7R, IRF4, ITK, JAK1, JAK2, JAK3, JUN, KAT6A, KAT6B, KCNJ5, KDM5A, KDM5C, KDM6A, KDR, KEAP1, KIAA1549, KIF5B, KIT, KLF4, KLF6, KLK2, KMT2A, KMT2C, KMT2D, KNL1, KRAS, KTN1, LASP1, LCK, LCP1, LHFPL6, LIFR, LMNA, LPP, LRIG3, LRP1B, LSM14A, LZTR1, MAML2, MAP2K1, MAP2K2, MAP2K4, MAP3K1, MAP3K13, MAPK1, MAX, MDM2, MDM4, MECOM, MED12, MEN1, MET, MLH1, MLLT10, MLLT3, MN1, MRTFA, MSH2, MSH6, MSI2, MSN, MTCP1, MTOR, MUC1, MYB, MYC, MYCN, MYD88, MYH11, MYH9, MYO5A, MYOD1, NACA, NCKIPSD, NCOA1, NCOA2, NCOR1, NCOR2, NDRG1, NF1, NF2, NFATC2, NFE2L2, NFIB, NFKB2, NFKBIE, NIN, NOTCH1, NOTCH2, NR4A3, NRAS, NRG1, NSD1, NSD2, NSD3, NTRK1, NTRK3, NUMA1, NUP214, NUP98, NUTM1, NUTM2A, NUTM2B, OMD, PATZ1, PAX3, PAX5, PAX7, PAX8, PBRM1, PBX1, PCM1, PCSK7, PDE4DIP, PDGFB, PDGFRA, PDGFRB, PER1, PHF6, PHOX2B, PICALM, PIK3CA, PIK3R1, PLAG1, PLCG1, PML, POLE, POT1, PPARG, PPFIBP1, PPM1D, PPP2R1A, PRCC, PRDM1, PRDM16, PREX2, PRKACA, PRKAR1A, PRRX1, PSIP1, PTCH1, PTEN, PTK6, PTPN11, PTPN13, PTPRB, PTPRC, PTPRK, PTPRT, RABEP1, RAD21, RAD51B, RALGDS, RANBP17, RANBP2, RAP1GDS1, RARA, RB1, RBM10, RBM15, REL, RET, RHOA, RNF213, RNF43, ROS1, RPL5, RPN1, RSPO2, RUNX1, RUNX1T1, SEPTIN5, SEPTIN9, SETBP1, SETD2, SF3B1, SFPQ, SHTN1, SLC34A2, SLC45A3, SMAD2, SMAD3, SMAD4, SMARCA4, SMARCD1, SMO, SND1, SOX2, SPECC1, SPEN, SPOP, SRGAP3, SRSF2, SS18, SSX1, STAG2, STAT3, STAT5B, STAT6, STIL, STK11, STRN, SUFU, SUZ12, SYK, TBL1XR1, TBX3, TCEA1, TCF12, TCF3, TCF7L2, TENT5C, TERT, TET1, TET2, TFE3, TFRC, TGFBR2, THRAP3, TMPRSS2, TNFAIP3, TOP1, TP53, TP63, TPM3, TPM4, TPR, TRAF7, TRIM24, TRIM33, TRIP11, TRRAP, TSC1, TSC2, TSHR, TTL, U2AF1, UBR5, USP6, USP8, WDCP, WIF1, WT1, WWTR1, XPO1, ZBTB16, ZFHX3, ZMYM2, ZNF331, ZNF521, ZRSR2

Column: 41467_2019_10215_MOESM9_ESM.xlsx-Supplementary_Table_6-Supplementary_Data_File_6_Supporting_evidence_for_the_role_of_crosstalk_genes_in_therapy_resistance
Caption: ΔD (empirical p-value < 0.1) controlled by synergistic OCNs. We found that 21 (50%), 2**6**  Supplementary Data 6
Genes (52): BTK, CALM1, CALM2, CALM3, CCNB1, CD3G, CDK1, CTNNB1, GNAI1, GNAI2, GNAI3, GRB2, HRAS, INPPL1, ITK, JAK2, LCK, LCP2, MAPK1, MAPK11, MAPK14, MAPK3, NME1, NME1-NME2, NME2, NME3, NME4, NME5, NME6, NME7, PFKL, PFKM, PFKP, PIK3CA, PIK3CB, PIK3CD, PIK3CG, PIK3R1, PIP5K1A, PIP5K1B, PIP5K1C, PIP5KL1, PTK2, PTPN11, RAC1, RHOA, SHC1, SOS1, SRC, SYK, VAV1, VAV2

Column: 41467_2019_10215_MOESM9_ESM.xlsx-Supplementary_Table_6-Unnamed_4
Caption: ΔD (empirical p-value < 0.1) controlled by synergistic OCNs. We found that 21 (50%), 2**6**  Supplementary Data 6
Genes (68): ALDH1B1, ALDH2, ALDH3A2, ALDH7A1, ALDH9A1, B3GLCT, B4GALT1, B4GALT2, B4GALT3, CACNA2D2, CALM1, CCNA2, CCNB1, CD247, CD3G, CDK1, CPSF6, CTNNB1, FGFR2, FGFR4, FYN, GAB1, GAB2, GNAI2, GNG2, GRB2, HTR3A, HTR3C, IGL, IRS1, KL, KLB, LCK, LRRFIP1, NME1, NME1-NME2, NME2, NME3, NME4, NME5, NME6, NME7, PFKL, PFKM, PFKP, PIK3CA, PIK3CB, PIK3CD, PIK3CG, PIK3R1, PIP5K1A, PIP5K1B, PIP5K1C, PIP5KL1, PKLR, PKM, PLK1, POFUT2, PRKCD, PTEN, PTK2, RAC1, RHOA, SHC1, SOS1, SRC, VAV1, VAV2

Column: 41467_2019_10215_MOESM9_ESM.xlsx-Supplementary_Table_6-Unnamed_8
Caption: ΔD (empirical p-value < 0.1) controlled by synergistic OCNs. We found that 21 (50%), 2**6**  Supplementary Data 6
Genes (22): ACSM2A, ACSM2B, ACSM5, ACSS2, ALDH1B1, ALDH2, ALDH3A2, ALDH9A1, CCNB1, EGFR, EHHADH, ERBB4, FYN, GRB2, HADHB, LCK, PIK3CA, PTEN, RAC1, RXRA, SHC1, SOS1

Column: 41467_2019_10215_MOESM7_ESM.xlsx-Supplementary_Table_4-Unnamed_1
Caption: common form of liver cancer. Using OptiCon, we identified 15 OCNs (Supplementary Data File **4**)  Supplementary Data 4
Genes (49): ACSBG1, ACSL6, APH1A, ASPA, CCNA2, COX4I2, CYP2A7, DGKG, DNM1, EGFR, EGLN2, EGR1, ESPL1, FGFR2, GNAZ, GNG11, GNG7, HIF1A, HSD3B1, IRAK3, KAT2A, KAT2B, MAML2, MAPKAPK2, MKNK1, MPC2, NCSTN, NEU3, NME1, OCRL, OGT, PARP1, PLCE1, PLK1, PLK3, POLA2, PPP2R2A, PSENEN, PTP4A1, RELN, RFNG, RGS12, RGS9, S1PR1, SIK1, SLC19A3, SNAI1, SPTBN2, TAF12

Column: 41467_2019_10215_MOESM8_ESM.xlsx-Supplementary_Table_5-Supplementary_Data_File_5_Identified_synergistic_optimal_control_node_OCN_pairs_in_three_cancer_types
Caption: identified 77 synergistic OCN pairs as candidate targets for combination therapy (empirical p-values < 0.0**5**)  Supplementary Data 5
Genes (12): APH1A, CYP2A7, DNM1, GNAZ, IRAK3, KAT2A, NCSTN, NEU3, OGT, PLK3, PPP2R2A, RGS12

Column: 41467_2019_10215_MOESM8_ESM.xlsx-Supplementary_Table_5-Unnamed_1
Caption: identified 77 synergistic OCN pairs as candidate targets for combination therapy (empirical p-values < 0.0**5**)  Supplementary Data 5
Genes (12): APH1A, CYP2A7, DNM1, IRAK3, KAT2A, MAPKAPK2, NCSTN, NEU3, OGT, PLK3, PPP2R2A, RGS12

Column: 41467_2019_10215_MOESM8_ESM.xlsx-Supplementary_Table_5-Unnamed_8
Caption: identified 77 synergistic OCN pairs as candidate targets for combination therapy (empirical p-values < 0.0**5**)  Supplementary Data 5
Genes (20): CCNA2, COX4I2, EGLN2, EGR1, FGFR2, GNG7, HIF1A, HSD3B1, KAT2B, MKNK1, MPC2, OCRL, PLCE1, PTP4A1, RFNG, RGS9, S1PR1, SNAI1, SPTBN2, TAF12

Column: 41467_2019_10215_MOESM8_ESM.xlsx-Supplementary_Table_5-Unnamed_9
Caption: identified 77 synergistic OCN pairs as candidate targets for combination therapy (empirical p-values < 0.0**5**)  Supplementary Data 5
Genes (20): CCNA2, COX4I2, EGLN2, EGR1, FGFR2, GNG7, HIF1A, HSD3B1, KAT2B, MKNK1, MPC2, OCRL, PARP1, PLCE1, PTP4A1, RGS9, S1PR1, SNAI1, SPTBN2, TAF12

Column: 41467_2019_10215_MOESM8_ESM.xlsx-Supplementary_Table_5-Unnamed_16
Caption: identified 77 synergistic OCN pairs as candidate targets for combination therapy (empirical p-values < 0.0**5**)  Supplementary Data 5
Genes (11): CCNA2, EGFR, EGR1, ESPL1, GNG11, MAML2, PLK1, PSENEN, PTP4A1, SIK1, SNAI1

Column: 41467_2019_10215_MOESM8_ESM.xlsx-Supplementary_Table_5-Unnamed_17
Caption: identified 77 synergistic OCN pairs as candidate targets for combination therapy (empirical p-values < 0.0**5**)  Supplementary Data 5
Genes (11): CCNA2, EGFR, EGR1, GNG11, MAML2, PLK1, PSENEN, PTP4A1, RELN, SIK1, SNAI1

Column: 41467_2019_10215_MOESM11_ESM.xlsx-Supplementary_Table_8-Supplementary_Data_File_8_Identified_optimal_control_nodes_OCNs_and_synergistic_OCN_pairs_in_melanoma
Caption: are targeted by drugs. Using literature evidence, including known cancer drug targets27, cancer essentiality genes2**8**  Supplementary Data 8
Genes (18): BDH1, CCNB1, CCNB2, CDC25A, CEL, CSNK1D, EPHA5, GNAI3, KAT2B, LIN37, NADSYN1, NCOA3, NR1H3, NT5C1B, PLXND1, POLE3, SLC35D2, SMARCD3

Column: 41467_2019_10215_MOESM11_ESM.xlsx-Supplementary_Table_8-Unnamed_4
Caption: are targeted by drugs. Using literature evidence, including known cancer drug targets27, cancer essentiality genes2**8**  Supplementary Data 8
Genes (17): BDH1, CCNB1, CCNB2, CDC25A, CSNK1D, EPHA5, GNAI3, KAT2B, LIN37, NADSYN1, NCOA3, NR1H3, NT5C1B, PLXND1, POLE3, SLC35D2, SMARCD3

Column: 41467_2019_10215_MOESM11_ESM.xlsx-Supplementary_Table_8-Unnamed_5
Caption: are targeted by drugs. Using literature evidence, including known cancer drug targets27, cancer essentiality genes2**8**  Supplementary Data 8
Genes (14): CCNB1, CCNB2, CDC25A, CEL, CSNK1D, EPHA5, GNAI3, KAT2B, LIN37, NADSYN1, NR1H3, NT5C1B, PLXND1, SLC35D2

Column: 41467_2019_10215_MOESM6_ESM.xlsx-Supplementary_Table_3-Unnamed_1
Caption: cancer-type-specific synthetic lethal interactions curated in the Synthetic Lethality Database (SynLethDB, Supplementary Data File **3**)  Supplementary Data 3
Genes (178): ALB, ALDOC, ALG10B, ANK3, API5, ATF5, ATP2C2, ATP6V0E1, ATP7A, AZGP1, BAD, CA2, CA5A, CACNA2D2, CADM4, CALM1, CAMK2B, CAMK2G, CAPN6, CAPRIN1, CARS1, CCL23, CD93, CDKN2A, CEACAM1, CELF2, CLDN3, CLEC2D, CLPX, CLTA, CLTC, CMPK1, CNR1, COL3A1, CPSF1, CRCP, CRYBB2, CSHL1, CST4, CTDSPL, CTSB, CUX1, CXCR3, CXCR4, CYP2B6, DBF4, DCK, DDAH1, DLAT, EDF1, EGR3, EHF, EPB42, ERMP1, FCN3, FKBP11, FLT3LG, FOSL1, FZD2, FZD8, GAPDH, GBP4, GGCX, GLIPR1, GLT8D1, GPC5, GTF2H5, H3C7, HIF3A, HLA-DRA, HLA-DRB5, HRAS, IFI16, IL27RA, IL4, IL7, INTS6L, IRF7, ITCH, ITGB1, KAT6A, KCNJ13, KRAS, LAPTM4B, LDLRAD4, LIPE, LRRC37A3, MAML1, MAPK11, MBD4, MGAT2, MORC3, MYC, NAE1, NAV3, NCOA3, NFATC1, NFATC2IP, NKRF, NRAS, NRG2, NUDT3, OR2F1, PDE4DIP, PDE6C, PDE6H, PDLIM5, PGAP2, PGLS, PKHD1, PLCB1, PLEKHM1, PLOD2, PPP1R2, PPP3CA, PPP3CB, PRKCQ, PRMT8, PYROXD1, RAP1A, RARA, RCAN1, RCAN2, RO60, RPL21, RPL35, RPL36A, RPL5, RRM1, RTP4, RYK, RYR2, S1PR2, SAT1, SCAF11, SEL1L, SEPTIN6, SESTD1, SETMAR, SKP1, SLC28A1, SLC29A1, SLC29A2, SLC50A1, SMARCA1, SNTA1, SNX10, SORBS1, SP100, SP110, SPTB, SRI, SRSF1, SV2B, SYT11, TAS2R14, TBCCD1, TFAP2B, THAP1, TJP1, TLE1, TMEFF1, TNFRSF9, TP53, TPM1, TRIM24, TRIP11, TYMS, UBA6, UBE3A, UCP2, UGT1A7, UTP14A, WEE1, WNT5A, ZNF140, ZNF473, ZP3

Column: 41467_2019_10215_MOESM6_ESM.xlsx-Supplementary_Table_3-Unnamed_2
Caption: cancer-type-specific synthetic lethal interactions curated in the Synthetic Lethality Database (SynLethDB, Supplementary Data File **3**)  Supplementary Data 3
Genes (87): ABL1, AKT1, ANAPC1, ANAPC4, APC, ARID1A, ATM, BCL2, BID, BRAF, BRCA1, CASP8, CCNA2, CDC16, CDC27, CDCA8, CDK2, CDK4, CDK6, CDK9, CETN2, CHEK1, CHEK2, COPS3, COPS4, DHX8, DNTT, EGFR, ERBB2, ERCC1, FGFR3, FLT3, FNTA, GTF2H1, H2AC8, H4C1, HDAC2, HDAC6, HSP90AA1, IGF1, IGF1R, IGFBP3, IGHMBP2, KDM5C, KDR, KIF2C, KIT, KNL1, KRAS, MAP2K1, MAPK12, MDM2, MT1X, MTOR, NHP2, PARP1, PARP2, PBRM1, PDGFRA, PIK3R1, PMS2, POLD1, POLD4, POLE, POLM, POLR2A, PPM1D, PRKDC, RAD23B, RAD51, RAD9A, RBX1, RELA, ROR1, RPL13A, RPS6KB1, RRM1, RRM2, SESN2, SMARCB1, SSBP1, TNFRSF10B, UNG, USP1, VEGFA, WRAP53, XRCC2

Column: 41467_2019_10215_MOESM6_ESM.xlsx-Supplementary_Table_3-Unnamed_3
Caption: cancer-type-specific synthetic lethal interactions curated in the Synthetic Lethality Database (SynLethDB, Supplementary Data File **3**)  Supplementary Data 3
Genes (83): BID, BRCA1, CDK2, CDK4, CDK6, CDKN1B, CETN2, CHEK1, CHEK2, DNTT, EGFR, ERBB2, ERCC1, FGFR3, FNTA, GTF2H1, H2AC8, H4C1, HDAC2, IGF1, IGFBP3, IGHMBP2, KDM6A, KDR, KRAS, MAP2K1, MAPK12, MAPK14, MDM2, MET, MIS18A, MT1X, MTOR, NAE1, NHP2, OIP5, PARP1, PARP2, PDGFRA, PIK3CA, PLK1, PMS2, POLD1, POLD4, POLE, POLM, POLR2A, PPM1D, PRKDC, PSMA5, PSMB5, PSMB6, PTEN, RAD23B, RAD51, RAD9A, RB1, RBX1, RELA, RPL13A, RPS6KB1, RRM1, RRM2, SESN2, SMAD4, SMARCA4, SMARCB1, SMC4, SRC, SSBP1, TBK1, THOC1, TNFRSF10B, TOP1, TP53, UNG, USP1, USP39, VDAC1, VHL, WRAP53, XRCC2, ZBTB32

Column: 41467_2019_10215_MOESM6_ESM.xlsx-Supplementary_Table_3-Unnamed_4
Caption: cancer-type-specific synthetic lethal interactions curated in the Synthetic Lethality Database (SynLethDB, Supplementary Data File **3**)  Supplementary Data 3
Genes (50): ATM, BCL2, BID, BRCA1, BRCA2, CDK1, CDK2, CDK4, CDK6, CETN2, DNTT, EGFR, ERCC1, GTF2H1, H2AC8, H4C1, IGF1, IGFBP3, IGHMBP2, KDR, MAPK12, MDM2, MT1X, MTOR, MYC, NAMPT, NHP2, PARP1, PARP2, PMS2, POLD1, POLD4, POLE, POLM, POLR2A, PPM1D, RAD23B, RAD51, RAD9A, RBX1, RELA, RPL13A, RRM1, SESN2, SSBP1, TNFRSF10B, UNG, USP1, WRAP53, XRCC2

Column: 41467_2019_10215_MOESM6_ESM.xlsx-Supplementary_Table_3-Unnamed_5
Caption: cancer-type-specific synthetic lethal interactions curated in the Synthetic Lethality Database (SynLethDB, Supplementary Data File **3**)  Supplementary Data 3
Genes (52): BID, BIRC3, BRCA1, CDK2, CDK4, CDK6, CETN2, DNTT, EGFR, ERBB3, ERCC1, GTF2H1, H2AC8, H4C1, HERC5, IGF1, IGFBP3, IGHMBP2, KDR, MAPK12, MDM2, MT1X, MTOR, MYC, NHP2, NOTCH1, PARP1, PARP2, PMS2, POLD1, POLD4, POLE, POLM, POLR2A, PPM1D, RAD23B, RAD51, RAD9A, RBBP8, RBX1, RELA, RPL13A, RRM1, SESN2, SSBP1, TNFRSF10B, TP53, UNG, USP1, WRAP53, XRCC2, ZBTB32
